Gene lists read by software from the paper's tables and supplementary files (Rummagene). Names were converted to human gene symbols, whatever the organism studied; row order is not kept.

Genes (11): HBB, FCGR2B, ATP2B4, CD40LG, TIRAP, ACKR1, IL10, ABO, G6PD, CD36, GRK5
Column: 41598_2017_1534_MOESM1_ESM.xls-Table_S3-Unnamed_1
Caption: Supplementary Dataset 1

Paper: PMC5431260
